Paper: PMC12136847
Gene lists read by software from the paper's tables and supplementary files (Rummagene). Names were converted to human gene symbols, whatever the organism studied; row order is not kept.

Column: mmc2.xlsx-Suppelmentary_Table_1-Differentially_Expressed_Gene_in_CNVs_in_proband_comparing_to_her_mother
Genes (25): ADAP1, FAM20C, IQCE, CHLSN, INTS1, MAFK, COX19, TTYH3, EIF3B, NUDT1, SNX8, NLRP3, BRAT1, GNA12, TRIM58, ZFAND2A, GET4, FOXK1, AP5Z1, CARD11, CHST12, LFNG, PRKAR1B, SUN1, PSMG3

Column: mmc2.xlsx-Suppelmentary_Table_1-Differentially_Expressed_Gene_in_CNVs_in_proband_comparing_to_Controls
Genes (29): SUN1, TTYH3, PRKAR1B, INTS1, NUDT1, MRM2, MAD1L1, DNAAF5, LFNG, MAFK, OR2W3, FOXK1, COX19, B3GAT1, EIF3B, GNA12, ZFAND2A, PSMG3, AP5Z1, CHLSN, NLRP3, TRIM58, BRAT1, FAM20C, CHST12, SNX8, CARD11, IQCE, ADAP1
